Paper: PMC12799576
Source: Rummagene, which extracts columns of genes from supplementary tables. Genes are given as human symbols even where the study used another organism, and not in the table's order.

Column: main.nxml-Table_2-Gene
Genes (6): PLCB2 ZAN MUC5B LAIR1 IGSF3 EOMES

Column: mmc1.pdf-16-Unnamed_1
Genes (6): EXD3 LAIR1 MUC5B BLTP1 PLCB2 IGSF3

Column: mmc1.pdf-19-Gene
Genes (11): EOMES ATP1A4 BLTP1 MUC5B PLCB2 SIPA1 LAIR1 IGSF3 SETX EMILIN1 ZAN
